Gene lists read by software from the paper's tables and supplementary files (Rummagene). Names were converted to human gene symbols, whatever the organism studied; row order is not kept.

Genes (10): F9, F12, F7, F2, F5, F3, F8, ATP5PF, F11, F10
Column: 41598_2024_Article_71485.nxml-Table_4-Unnamed_0

Paper: PMC11371923
